Paper: PMC6464125
Gene lists read by software from the paper's tables and supplementary files (Rummagene). Names were converted to human gene symbols, whatever the organism studied; row order is not kept.

Column: v1.xml-Table_2-Gene
Genes (7): GATA3, LRFN2, VTI1A, NRXN1, TP63, TERT, XXYLT1
